Source: Rummagene, which extracts columns of genes from supplementary tables. Genes are given as human symbols even where the study used another organism, and not in the table's order.

Genes (11): AGPAT3, AGPAT5, LPGAT1, AGPAT2, MBOAT7, LPCAT1, LPCAT2, AGPAT4, LPCAT4, LCLAT1, AGPAT1
Column: DataSheet1.pdf-3-LPLAT

Paper: PMC13500770
